Paper: PMC5441125
Gene lists read by software from the paper's tables and supplementary files (Rummagene). Names were converted to human gene symbols, whatever the organism studied; row order is not kept.

Column: 2515408.f2.docx-0-Gene
Genes (7): MMP3, MMP13, IL6, PTGS2, GSR, CAT, SOD1
